Paper: PMC9184528
Source: Rummagene, which extracts columns of genes from supplementary tables. Genes are given as human symbols even where the study used another organism, and not in the table's order.

Column: 41467_2022_30930_MOESM6_ESM.xlsx-Table_3-Locus
Genes (166): ABCC6 ACOT1 ACR ACSM2A ACTR3B ADAMTS7 AKR1C2 ALPP AMY1C ANKRD62 ANXA8L1 APOBEC3A AQP12B ARHGAP23 ARHGEF35 ASAH2 BMP8A C4A CCDC74A CD177 CD8B CEL CEP170 CFC1 CFH CFHR4 CHRNA7 CLEC18A COX10 CSH1 CYP2A7 CYP4A11 CYP4Z1 DDT DDX11 DEFA3 DHRS4L2 DHX40 DPY19L1 DTX2 EIF3C EIF5AL1 EMB FAHD2A FAM185A FCGBP FCGR1A FCGR2A FCGR3A FFAR3 FKBP6 FOLH1 FOXO3 FRMPD2 GBA1 GPAT2 GPHRA GRAPL GRM5 GSTM5 GTF2H2C GTF2I GYPA HAUS6 HCAR2 HS6ST1 HSD17B7 HSPA1A HYDIN IFNL2 INTS4 IQSEC3 KCTD5 KLHL2 KLRC2 KRT6C KRT86 LGALS7 LIMS1 LIMS3 MALL MBD3L5 METTL2B MRPL45 MSTO1 MTX1 MUC20 MUC5B MZT2B NBPF4 NCF1 NEB NOMO1 NOTCH2 NPY4R NSF NUDT4 OTOA OTUD7A PCSK7 PDPK1 PDPR PGA3 PGM5 PI4KA PIEZO2 PIK3CA PLEKHM1 PLG PMS2 PNRC2 PRAMEF1 PRAMEF18 PRAMEF8 PROS1 PRR20C PRR23D1 RABL2A RABL2B RFPL4AL1 RHCE RHPN2 RIMBP3 RLN2 RMND5A ROCK1 ROPN1 RRP7A SAA1 SERPINB3 SIGLEC11 SIMC1 SLC35E2B SMN1 SORD SPAG11A SPATA31F1 SRGAP2 STRC SULT1A4 SYT15 SYT3 TBC1D26 TBX20 THOC3 TIMM23 TLK2 TMEM191B TOP3B TPSB2 TRIM43 TRIM49 TRIM49B TTL TUBA3D TVP23C-CDRT4 UBTFL1 UGT2B15 VWF ZDHHC11 ZNF286A ZNF322 ZNF658 ZNF799 ZNF814 ZP3

Column: 41467_2022_30930_MOESM4_ESM.xlsx-Supplementary_Data_5-Unnamed_0
Caption: percentage of samples with identical WGS-based and experimental copy number values (see Supplementary Data **2**)  Supplementary Data 1-7
Genes (165): ABCC6 ACOT1 ACR ACSM2A ACTR3B ADAMTS7 AKR1C2 ALPP AMY1C ANKRD62 ANXA8L1 APOBEC3A AQP12A ARHGAP23 ARHGEF35 ASAH2 BMP8A C4A CCDC74A CD177 CD8B CEL CEP170 CFC1 CFH CFHR4 CHRNA7 CLEC18A COX10 CSH1 CYP2A7 CYP4A11 CYP4Z1 DDT DDX11 DEFA3 DHRS4L2 DHX40 DPY19L1 DTX2 EIF3C EIF5AL1 EMB FAHD2A FAM185A FCGBP FCGR1A FCGR2A FCGR3A FFAR3 FKBP6 FOXO3 FRMPD2 GBA1 GPAT2 GPHRA GRAPL GRM5 GSTM5 GTF2H2C GTF2I GYPA HAUS6 HCAR2 HS6ST1 HSD17B7 HSPA1A HYDIN IFNL2 INTS4 IQSEC3 KCTD5 KLHL2 KLRC2 KRT6C KRT86 LGALS7 LIMS1 LIMS3 MALL MBD3L5 METTL2B MRPL45 MSTO1 MTX1 MUC20 MUC5B MZT2B NBPF4 NCF1 NEB NOMO1 NOTCH2 NPY4R NSF NUDT4 OTOA OTUD7A PCSK7 PDPK1 PDPR PGA5 PGM5 PI4KA PIEZO2 PIK3CA PLEKHM1 PLG PMS2 PNRC2 PRAMEF1 PRAMEF18 PRAMEF8 PROS1 PRR20C PRR23D1 RABL2A RABL2B RFPL4AL1 RHCE RHPN2 RIMBP3 RLN2 RMND5A ROCK1 ROPN1 RRP7A SAA1 SERPINB3 SIGLEC11 SIMC1 SLC35E2B SMN1 SORD SPAG11A SPATA31F1 SRGAP2 STRC SULT1A4 SYT15 SYT3 TBC1D26 TBX20 THOC3 TIMM23 TLK2 TMEM191B TOP3B TPSB2 TRIM43 TRIM49 TRIM49B TTL TUBA3D TVP23C-CDRT4 UBTFL1 UGT2B15 VWF ZDHHC11 ZNF286A ZNF322 ZNF658 ZNF799 ZNF814 ZP3

Column: 41467_2022_30930_MOESM4_ESM.xlsx-Supplementary_Data_6-Unnamed_0
Caption: percentage of samples with identical WGS-based and experimental copy number values (see Supplementary Data **2**)  Supplementary Data 1-7
Genes (204): AAMDC ABCC6 ACOT1 ACR ACSM2A ACTR3B ADAMTS7 AKR1C2 ALPP AMY1C ANKRD62 ANXA8L1 APOBEC3A AQP12B ARHGAP23 ARHGEF35 ASAH2 BMP8A BOLA2 BOLA2-SMG1P6 C4A CATSPER2 CCDC74A CCZ1 CD177 CD8B CDK11B CEL CEP170 CFC1 CFH CFHR4 CHRNA7 CKMT1B CLEC18A COX10 CSH1 CYP2A7 CYP4A11 CYP4Z1 DDR2 DDTL DDX11 DEFA3 DHRS4 DHRS4L2 DHX40 DPY19L1 DTX2 EFCAB3 EIF3C EIF5AL1 EMB FAHD2A FAM185A FBXW10B FCGR1A FCGR2A FCGR3A FFAR3 FKBP6 FOLH1 FOXO3 FRMPD2 GBA1 GK3 GPAT2 GPHRA GRAPL GRM5 GSTM2 GSTM4 GSTT2B GTF2H2C GTF2I GTF2IRD2 GYPA H2BC18 HAUS6 HCAR2 HEATR4 HS6ST1 HSD17B7 HSPA1A HSPA6 HYDIN IFNL2 INTS4 IQSEC3 KCNMB3 KCTD5 KLHL2 KLRC2 KLRC3 KRT6C KRT81 KRT86 LGALS7 LIMS1 LIMS3 MALL MBD3L2 MBD3L4 MBD3L5 METTL2A METTL2B MMP23B MRPL45 MSTO1 MTX1 MUC20 MUC5B MZT2A MZT2B NBPF4 NCF1 NEB NOMO1 NOTCH2 NPY4R NSF NSUN5 NUDT4 OCLN OTUD7A PCSK7 PDPK1 PDPR PDZK1 PGA3 PI4KA PIEZO2 PIK3CA PLEKHM1 PLG PMS2 PNRC2 PPIP5K1 PRAMEF18 PRAMEF8 PROS1 PRR23D1 RABL2A RABL2B RFPL4A RHCE RIMBP3 RLN2 RMND5A RNF103-CHMP3 ROCK1 ROPN1 RRP7A RSPH10B RUMY1 SAA1 SERF1A SERPINB11 SERPINB3 SIGLEC11 SIMC1 SLC35E2B SLX1B SMN1 SMPD4 SORD SPAG11A SPATA31F1 SRGAP2 STRC SULT1A4 SYT15 SYT3 TAGLN TBC1D26 TBX20 THOC3 TIMM23 TLK2 TMEM191B TOP3B TPSB2 TRIM16 TRIM43 TRIM49 TRIM49B TRIM50 TTL TUBA3D TVP23C TVP23C-CDRT4 UBTFL1 UGT2B15 UPK3B VWF WHR1 ZDHHC11 ZNF286A ZNF322 ZNF587 ZNF658 ZNF799 ZNF814 ZP3

Column: 41467_2022_30930_MOESM4_ESM.xlsx-Supplementary_Data_6-Unnamed_2
Caption: percentage of samples with identical WGS-based and experimental copy number values (see Supplementary Data **2**)  Supplementary Data 1-7
Genes (160): ABCC6 ACOT1 ACR ACSM2A ACTR3B ADAMTS7 AKR1C2 ALPP AMY1C ANKRD62 ANXA8L1 APOBEC3A AQP12B ARHGAP23 ARHGEF35 ASAH2 BMP8A C4A CCDC74A CD177 CD8B CEL CEP170 CFC1 CFH CFHR4 CHRNA7 CLEC18A COX10 CSH1 CYP2A7 CYP4A11 CYP4Z1 DDT DDX11 DEFA3 DHRS4L2 DHX40 DPY19L1 DTX2 EIF3C EIF5AL1 EMB FAHD2A FAM185A FCGR1A FCGR2A FCGR3A FFAR3 FKBP6 FOLH1 FOXO3 FRMPD2 GBA1 GPAT2 GPHRA GRAPL GRM5 GSTM5 GTF2H2C GTF2I GYPA HAUS6 HCAR2 HS6ST1 HSD17B7 HSPA1A HYDIN IFNL2 INTS4 IQSEC3 KCTD5 KLHL2 KLRC2 KRT6C KRT86 LGALS7 LIMS1 LIMS3 MALL MBD3L5 METTL2B MRPL45 MSTO1 MTX1 MUC20 MUC5B MZT2B NBPF4 NCF1 NEB NOMO1 NOTCH2 NPY4R NSF NUDT4 OTUD7A PCSK7 PDPK1 PDPR PGA3 PI4KA PIEZO2 PIK3CA PLEKHM1 PLG PMS2 PNRC2 PRAMEF18 PRAMEF8 PROS1 PRR23D1 RABL2A RABL2B RFPL4AL1 RHCE RIMBP3 RLN2 RMND5A ROCK1 ROPN1 RRP7A SAA1 SERPINB3 SIGLEC11 SIMC1 SLC35E2B SMN1 SORD SPAG11A SPATA31F1 SRGAP2 STRC SULT1A4 SYT15 SYT3 TBC1D26 TBX20 THOC3 TIMM23 TLK2 TMEM191B TOP3B TPSB2 TRIM43 TRIM49 TRIM49B TTL TUBA3D TVP23C-CDRT4 UBTFL1 UGT2B15 VWF ZDHHC11 ZNF286A ZNF322 ZNF658 ZNF799 ZNF814 ZP3
